Paper: PMC11303550
Source: Rummagene, which extracts columns of genes from supplementary tables. Genes are given as human symbols even where the study used another organism, and not in the table's order.

Column: 41598_2024_69373_MOESM2_ESM.xlsx-Supplementary_Data_S1-Unnamed_1
Genes (8): C12orf57, C2, C3, C4A, C5, C6, C7, C9
